Paper: PMC7486961
Gene lists read by software from the paper's tables and supplementary files (Rummagene). Names were converted to human gene symbols, whatever the organism studied; row order is not kept.

Column: evaa115.nxml--WH4_Saliva_Proteome
Caption: BLTX, KLK1-BL2, PA21B, and PENK and were thus considered as known or candidate toxins (**tables 3**)  Most Abundant Proteins (≥1.0% Relative Abundance) from the Proteomes of Both WH4 and WH5 IndividualsGene NameSLPIPLXNB3KLK1-BL2BLTXKLK1PA21BEGFBPIFA1TFPI2CSF2SORIHYALPOBPALBKRT10ZG16RNASE7SCGB2A2CAH6
Genes (6): ALB, EGF, KLK1, KRT10, PLXNB3, ZG16

Column: evaa115.nxml--Unnamed_3
Genes (10): ALB, BPIFA1, CSF2, EGF, KLK1, KRT10, PLXNB3, RNASE7, SCGB2A2, ZG16
